Paper: PMC12173710
Gene lists read by software from the paper's tables and supplementary files (Rummagene). Names were converted to human gene symbols, whatever the organism studied; row order is not kept.

Column: ECE3-15-e71451-s001.docx-1-Predictor
Genes (6): GRP, HP, NPPB, OPN1SW, SRI, UBXN11
